Paper: PMC9050671
Gene lists read by software from the paper's tables and supplementary files (Rummagene). Names were converted to human gene symbols, whatever the organism studied; row order is not kept.

Column: 41598_2022_10725_MOESM1_ESM.docx-4-AES
Caption: the conductance sequence of each nucleotide in synthesized oligonucleotides translocating through the gap-electrodes (SI: **S1**)  Supplementary Information
Genes (272): AFF1, ALX3, APBB1, APC, ARHGAP35, ARNT, ASCL1, ASCL2, ATF1, ATF2, ATF3, ATF4, ATF6B, ATOH1, BARD1, BCL3, BCL6, BMAL1, BPTF, BTF3, BTG1, CBFA2T3, CDC5L, CDX1, CEBPA, CEBPB, CEBPD, CEBPG, CIITA, CITED1, CREB1, CREM, CRX, CRY1, CSRP2, CTNNB1, CUX1, DAB2, DAXX, DDB2, DDIT3, DDX5, DLX2, DLX4, DLX5, DMRT1, DNMT3A, DR1, E2F1, E2F2, E2F3, E2F4, E2F5, E2F6, E4F1, EBF1, EEF1A1, EGR3, EGR4, ELF1, ELF2, ELF3, ELF4, ELK4, EMX1, EMX2, EN1, ENO1, EPAS1, ERCC2, ERCC6, ERCC8, ERF, ERG, ESR1, ESRRB, ETS1, ETS2, ETV2, ETV3, ETV4, ETV5, ETV6, EVX1, EWSR1, EYA3, EZH1, FHL2, FMR1, FOSB, FOSL2, FOXA1, FOXA2, FOXA3, FOXC1, FOXD2, FOXD4, FOXE1, FOXE3, FOXF2, FOXG1, FOXJ1, FOXL2, FOXN2, FOXN3, FOXO1, FOXO3, FOXO4, FOXS1, FUS, GABPB2, GATA1, GATA2, GATA4, GATA6, GBX2, GFI1, GSC2, GTF2A1, GTF2A2, GTF2E1, GTF2F1, GTF2F2, GTF2H2, GTF2H3, GTF2H4, GTF3A, GTF3C2, H1-0, H1-2, H1-3, H1-4, H1-5, H1-6, H2BC3, H2BC5, HCFC1, HCLS1, HDGF, HES1, HIF1A, HIVEP2, HLF, HMGA1, HMGB2, HMGN1, HMGN2, HMX1, HNF4A, HNF4G, HNRNPAB, HNRNPD, HNRNPK, HOXA1, HOXA10, HOXA11, HOXA13, HOXA4, HOXA5, HOXA6, HOXA7, HOXA9, HOXB1, HOXB3, HOXB4, HOXB5, HOXB6, HOXB7, HOXB8, HOXB9, HOXC10, HOXC11, HOXC12, HOXC13, HOXC4, HOXC6, HOXC8, HOXD1, HOXD11, HOXD12, HOXD13, HOXD4, HOXD8, HSBP1, HSF1, HSF2, HTT, ID2, ID3, ID4, IGHMBP2, IKBKB, ILF2, ILF3, INSM1, IRF1, IRF2, IRF4, IRF5, IRF8, ISL1, JUN, JUND, KLF6, KLF9, KMT2A, LMO1, LMO2, MAF, MAFG, MAX, MBD1, MCM2, MCM5, MECOM, MECP2, MEF2C, MEIS2, MEN1, MEOX2, MITF, MLLT1, MNDA, MNT, MNX1, MXD1, MYB, MYBL1, MYCL, MYCN, MYF5, MYF6, MYT1, NAB1, NAB2, NAP1L3, NAP1L4, NEUROD2, NEUROG1, NFATC3, NFATC4, NKX2-5, NKX3-2, NR0B1, NR3C2, NR4A1, NR5A1, NR5A2, ONECUT1, PDX1, PHOX2A, POLR3D, PRICKLE3, RBPJ, RUNX2, RUNX3, SMAD1, SMAD2, SMAD3, SMAD4, SMAD5, SMAD6, SMAD7, SMAD9, SP110, TLX2, TSC22D3, UBE2K, XRCC6, ZBTB48, ZFHX3, ZFP36L2

Column: 41598_2022_10725_MOESM1_ESM.docx-4-NFE2L1
Caption: the conductance sequence of each nucleotide in synthesized oligonucleotides translocating through the gap-electrodes (SI: **S1**)  Supplementary Information
Genes (272): CAPN15, CNBP, CNOT3, DPF2, EIF2AK2, ELOB, ELOC, GCFC2, HLTF, HNF1A, HNF1B, KLF10, MED1, MLX, MZF1, NELFA, NFE2L2, NFIB, NFIC, NFIL3, NFIX, NFKB2, NFKBIA, NFKBIL1, NFX1, NFYA, NFYB, NHLH1, NHLH2, NKX2-1, NKX3-1, NME2, NONO, NOTCH4, NPM1, NR1H2, NR2C1, NR2C2, NR2E1, NR2F1, NR2F2, NR4A2, NRL, ORC2, OTX1, OTX2, OVOL1, PA2G4, PARN, PAX2, PAX3, PAX4, PAX5, PAX9, PBX1, PBX2, PCBD1, PER1, PITX1, PITX2, PITX3, PKNOX1, PLAG1, PLRG1, PMS1, PNN, POLR2B, POLR2C, POLR2D, POLR2E, POLR2F, POLR2G, POLR2H, POLR2I, POLR2J, POLR2K, POLR2L, POU1F1, POU2AF1, POU2F1, POU2F2, POU3F1, POU3F2, POU3F3, POU4F1, POU5F1, POU5F1B, PPARD, PPARG, PROP1, PRRX1, PTMA, PURA, RAD51, RAD51B, RARA, RARG, RB1, RBBP4, RBL1, RBL2, REL, RELA, RELB, RFC1, RFX1, RFX2, RFX5, RFXAP, RING1, RLF, RNF2, RNF4, RORB, RORC, RREB1, RXRA, RXRB, RXRG, SAFB, SALL1, SATB1, SCML1, SFPQ, SFSWAP, SHOX, SIM1, SIM2, SIX1, SIX3, SIX6, SKI, SMARCA1, SMARCB1, SMARCC1, SMARCD1, SMARCD2, SMARCE1, SNAI1, SNAI2, SNAPC1, SNAPC3, SNRPB, SNRPD1, SOX10, SOX11, SOX15, SOX3, SOX5, SP100, SP3, SP4, SREBF2, SRF, SRSF1, SRSF2, SRSF3, SRSF5, SRSF6, SRY, SSRP1, SSX1, SSX2, SSX4, STAT5A, SUPT4H1, SUPT5H, TADA2A, TAF10, TAF11, TAF12, TAF13, TAF4, TAF5, TAF9, TAL2, TARBP2, TBL1X, TBP, TBX1, TBX2, TBX3, TCEA1, TCEA3, TCF12, TCF15, TCF19, TCF3, TCF7, TCF7L2, TCOF1, TEAD1, TEAD3, TEAD4, TEF, TFAP2A, TFAP2B, TFAP4, TFCP2, TFDP1, TFDP2, TGFB1I1, THRB, TIAL1, TLE1, TMF1, TONSL, TP53, TRIM21, TRIP6, TWIST1, UBTF, USF1, USF2, VDR, VHL, WT1, XBP1, XRCC5, YBX1, YY1, ZBTB14, ZBTB25, ZBTB35, ZEB1, ZFP37, ZFX, ZFY, ZIC1, ZKSCAN1, ZNF10, ZNF12, ZNF121, ZNF124, ZNF132, ZNF133, ZNF134, ZNF136, ZNF138, ZNF140, ZNF141, ZNF16, ZNF17, ZNF182, ZNF2, ZNF20, ZNF22, ZNF222, ZNF224, ZNF23, ZNF26, ZNF3, ZNF32, ZNF33A, ZNF33B, ZNF354A, ZNF37A, ZNF41, ZNF43, ZNF45, ZNF70, ZNF711, ZNF74, ZNF75A, ZNF75D, ZNF79, ZNF80, ZNF84, ZNF85, ZNF90, ZNF91, ZSCAN21

Column: 41598_2022_10725_MOESM1_ESM.docx-4-ZNF143
Caption: the conductance sequence of each nucleotide in synthesized oligonucleotides translocating through the gap-electrodes (SI: **S1**)  Supplementary Information
Genes (266): AIP, ALYREF, ASH2L, ATF7, BARX2, BATF, BAZ1A, BAZ1B, BHLHE40, BRPF1, BTAF1, BTG2, BUD31, BZW1, C1D, CBX4, CELF3, CITED2, CLASRP, CNOT8, CNTRL, COPS2, COPS5, CREB3, CREB5, CREG1, CSRP3, CTCF, CTDSPL, CTR9, DAZAP2, DDX20, DEDD, DHX38, DMTF1, DRAP1, EDF1, EED, EOMES, FOSL1, FOXH1, FUBP3, GCM1, GMEB1, GTF3C3, GTF3C5, H1-10, H2BC11, H2BC15, H2BC21, H2BC9, HAND1, HDAC3, HDAC5, HESX1, HEXIM1, HMG20A, HMG20B, HMGA2, HMGN3, HMGN4, HMGXB4, HNRNPR, HNRNPUL1, HOXB13, HSF2BP, HTATIP2, IKBKG, IKZF1, IRF9, IRX5, IVNS1ABP, JADE3, JRK, KAT2B, KAT5, KAT6A, KAT7, KDM4A, KDM5B, KDM5C, KDM5D, KHDRBS1, KLF1, KLF11, KLF2, KLF4, KLF7, LBX1, LDB2, LHX2, LHX3, LIMD1, LRRFIP1, LZTR1, LZTS1, MBD2, MED13, MED14, MED16, MED17, MED21, MED23, MED26, MED27, MED6, MED7, MSL3, MTA1, MXD4, MYBBP1A, NCOA3, NCOA4, NELFE, NFE2L3, NPM2, NR0B2, NR1H3, NR1H4, NR1I3, NR2E3, NR4A3, OLIG2, PAX8, PER2, PHB2, PHOX2B, PIAS2, PIAS3, PIR, POLR1C, POLR3C, POLR3F, POU6F2, PPARGC1A, PQBP1, PRDM4, PREB, PRP4K, PTTG1, RAI1, RBCK1, RBM39, RBM7, RBPJL, RFXANK, RGS14, RNF14, RUVBL1, RUVBL2, SAP18, SAP30, SCML2, SERTAD2, SMARCA5, SNAPC5, SNRNP27, SOX13, SOX14, SOX21, SRRM1, SRSF10, SRSF8, SRSF9, SSX3, ST18, SUB1, SUGP2, SUPT16H, SUPT3H, SUPT7L, TADA3, TAF1A, TAF1B, TAF6L, TBPL1, TBR1, TBX19, TCEAL1, TCFL5, TFEB, THRAP3, TIMELESS, TOB1, TOPORS, TOX4, TP63, TRIM16, TRIM22, TRIM24, TRIM25, TRIM28, TRIM31, TRIP13, TSC22D1, TSC22D2, URI1, UTF1, VCY, VEZF1, WDHD1, WWP1, YAF2, YBX3, YEATS4, ZBTB16, ZBTB18, ZBTB22, ZBTB24, ZBTB33, ZBTB40, ZBTB5, ZBTB6, ZEB2, ZKSCAN8, ZMYM2, ZMYND11, ZNF112, ZNF146, ZNF154, ZNF155, ZNF165, ZNF174, ZNF177, ZNF180, ZNF184, ZNF189, ZNF195, ZNF197, ZNF200, ZNF202, ZNF205, ZNF207, ZNF211, ZNF213, ZNF214, ZNF223, ZNF224, ZNF225, ZNF226, ZNF227, ZNF229, ZNF230, ZNF234, ZNF235, ZNF236, ZNF239, ZNF254, ZNF256, ZNF263, ZNF264, ZNF266, ZNF267, ZNF273, ZNF275, ZNF277, ZNF432, ZNF460, ZNF592, ZNF623, ZNF646, ZNHIT3, ZRANB2, ZSCAN12, ZSCAN26, ZSCAN9

Column: 41598_2022_10725_MOESM1_ESM.docx-4-CBX3
Caption: the conductance sequence of each nucleotide in synthesized oligonucleotides translocating through the gap-electrodes (SI: **S1**)  Supplementary Information
Genes (270): AATF, ABT1, ALX4, ANKEF1, ANKRD1, ANKRD49, ANKRD6, ANKRD7, ANKZF1, ARID1B, ASB1, ASB3, ASB4, ASCC1, ASCL3, ASH1L, ATF5, BARHL1, BARX1, BATF3, BOLA1, BRD7, BRPF3, CASZ1, CBX7, CENPK, CERS2, CNOT6, CNOT7, CREBZF, CSDC2, CTNNBIP1, CTNNBL1, CUX2, CXXC1, DCP1A, DIP2C, DMRTB1, DMRTC2, DNAJC2, DNMT3L, DUX3, DUX4, EBF2, EHF, ELL2, ETV7, FBXO7, FOXB1, FOXD3, FOXJ2, FOXJ3, FOXP1, FOXP3, GATAD1, GATAD2A, GATAD2B, GMEB2, HABP4, HBP1, HDAC7, HDAC8, HES2, HEY1, HEY2, HIC2, HIF3A, HINFP, HIPK2, HOMEZ, HSFX1, IKZF2, IKZF3, ING3, INTS12, IRX4, ISL2, JADE2, KANK2, KAT6B, KCNIP3, KDM2A, KDM4B, KDM4C, KLF13, KLF15, KMT2C, KMT2E, KRABD4, L3MBTL1, LEF1, LHX6, LHX9, LMO3, MAFF, MAP3K7CL, MED15, MED31, MED4, MEIS3, MIS18BP1, MLXIP, MLXIPL, MMS19, MPHOSPH8, MRTFB, MTA3, MTF2, MYCBP, MYNN, NCOA5, NELFB, NELFCD, NEUROD6, NEUROG2, NEUROG3, NOCT, NRBF2, NSD3, NSMCE3, PAPOLB, PAPOLG, PATZ1, PBRM1, PHF10, PHF12, PHF20, PHF21A, PHF7, PNRC2, POGK, POLR1A, POLR1D, POLR1E, POLR1H, POLR3K, POU2F3, PPAN, PRDM10, PRDM12, PRDM13, PRDM9, PRRX2, PYGO1, RAD54B, RAI14, RAX, RBAK, RBFOX2, RBMX, RBMXL2, REXO4, RFX7, RLIM, RNF141, RNF19A, RSF1, RYBP, SAP30BP, SCAF8, SCMH1, SEC14L2, SERTAD1, SERTAD3, SFMBT1, SIN3B, SIRT1, SIRT2, SIRT3, SIRT4, SIRT5, SIX4, SLC2A4RG, SMURF2, SNW1, SOWAHC, SPEN, SPO11, SS18L1, SSBP2, SUFU, SUGP1, SUZ12, TAF5L, TAF9B, TARDBP, TAX1BP3, TBC1D22A, TBC1D2B, TBX20, TBX21, TBX22, TFCP2L1, TFDP3, TFEC, TGIF2, TOX3, TRERF1, TRIM29, TRIM32, TRIM33, UIMC1, VAX2, VGLL1, VSX1, WWTR1, YEATS2, ZBTB1, ZBTB10, ZBTB11, ZBTB2, ZBTB21, ZBTB26, ZBTB43, ZBTB7A, ZC3H4, ZDHHC1, ZDHHC13, ZDHHC2, ZDHHC6, ZDHHC7, ZDHHC9, ZFHX2, ZFP30, ZHX3, ZIM2, ZKSCAN5, ZKSCAN7, ZNF107, ZNF219, ZNF250, ZNF253, ZNF285, ZNF286A, ZNF287, ZNF292, ZNF302, ZNF304, ZNF324, ZNF334, ZNF337, ZNF345, ZNF385A, ZNF398, ZNF410, ZNF416, ZNF444, ZNF446, ZNF471, ZNF473, ZNF490, ZNF500, ZNF510, ZNF512B, ZNF544, ZNF571, ZNF581, ZNF586, ZNF593, ZNF624, ZNF638, ZNF639, ZNF77, ZNF823, ZNFX1, ZSCAN18, ZSCAN2, ZSCAN31, ZSCAN32, ZZZ3

Column: 41598_2022_10725_MOESM1_ESM.docx-4-ZNF655
Caption: the conductance sequence of each nucleotide in synthesized oligonucleotides translocating through the gap-electrodes (SI: **S1**)  Supplementary Information
Genes (251): ABTB3, AGAP3, ANKRD22, ANKRD33, ANKRD45, ANKRD53, ANKS3, ARID5B, ASB10, ASB11, ASB12, ASB6, ASB8, ASB9, ASCC2, BARHL2, BCL6B, BHLHA15, BHLHE41, BOLA2, BRIP1, CARF, CAVIN1, CERS3, CERS4, CERS5, CHURC1, CITED4, CNOT6L, CREB3L3, DACH2, DDX54, DMBX1, E2F8, EAF1, EBF3, ELL3, EPC1, ESX1, FIGLA, FOXD4L1, FOXD4L4, FOXN4, FOXQ1, GATA5, GLIS1, GLIS3, GSC, GSX1, GSX2, HDAC10, HDAC11, HDX, HELZ2, HMBOX1, HMGB4, HMGN5, HSFY1, JADE1, JDP2, JMY, KDM2B, KHDRBS2, KLF14, KLF16, L3MBTL3, LCOR, LCORL, LHX4, LIN28A, MAF1, MAFA, MBD3L1, MCM8, MCM9, MED30, MED8, MIXL1, MKX, MPLKIP, MXD3, MYOCD, NAA15, NANOG, NEIL2, NFXL1, NIFK, NKD2, NKX2-3, NKX6-2, OLIG1, PAXBP1, PBX4, PCBD2, PCGF6, PGBD1, PHF13, PHF5A, PHF6, POLR2J2, POLR3H, PRDM6, PTF1A, PYGO2, RAX2, RBBP8NL, RFX6, RHOXF1, SCRT2, SIX5, SLA2, SMYD1, SNAI3, SNIP1, SOX7, SPOCD1, SPZ1, TBX10, TCEANC2, TFAP2D, TGIF2LX, TGIF2LY, THAP7, TIGD4, TOE1, TOX2, TRIM15, TRIM5, TWIST2, VGLL2, VSX2, YTHDC1, ZBTB12, ZBTB3, ZBTB34, ZBTB37, ZBTB38, ZBTB45, ZBTB46, ZBTB8A, ZBTB9, ZDHHC16, ZDHHC21, ZFP1, ZFP2, ZFP28, ZFP41, ZFP57, ZFP82, ZFP90, ZFP91, ZIM3, ZKSCAN3, ZKSCAN4, ZNF100, ZNF101, ZNF160, ZNF25, ZNF257, ZNF276, ZNF280A, ZNF280B, ZNF283, ZNF296, ZNF30, ZNF300, ZNF311, ZNF333, ZNF34, ZNF343, ZNF347, ZNF354B, ZNF366, ZNF382, ZNF383, ZNF384, ZNF394, ZNF396, ZNF397, ZNF408, ZNF417, ZNF418, ZNF420, ZNF426, ZNF431, ZNF436, ZNF439, ZNF441, ZNF442, ZNF445, ZNF449, ZNF454, ZNF461, ZNF48, ZNF486, ZNF488, ZNF491, ZNF493, ZNF496, ZNF501, ZNF502, ZNF512, ZNF513, ZNF519, ZNF524, ZNF540, ZNF546, ZNF547, ZNF550, ZNF554, ZNF555, ZNF557, ZNF560, ZNF563, ZNF564, ZNF565, ZNF566, ZNF570, ZNF578, ZNF582, ZNF587, ZNF595, ZNF596, ZNF597, ZNF606, ZNF610, ZNF611, ZNF613, ZNF615, ZNF627, ZNF641, ZNF653, ZNF669, ZNF670, ZNF671, ZNF677, ZNF679, ZNF688, ZNF700, ZNF709, ZNF713, ZNF81, ZNF875, ZNF93, ZSCAN1, ZSCAN10, ZSCAN16, ZSCAN22, ZSCAN23, ZSCAN4, ZSCAN5A
